Paper: PMC8459715
Gene lists read by software from the paper's tables and supplementary files (Rummagene). Names were converted to human gene symbols, whatever the organism studied; row order is not kept.

Column: Table_1.docx-0-id
Caption: to prepare cDNA. Primers used in Quantitative Real-time PCR (qPCR) assays are shown in **Table S1**  The results of LC-MS from four group cell lines were intersected(Log FC)  Click here for additional data file
Genes (57): ATP5ME, AVL9, CBFB, CD151, CD9, CHMP2A, CHP1, CKS1B, DCTN4, DHFR, DYNLRB2, FAHD1, FN1, GLS, GMFB, GNL1, H1-10, H3C13, H3C14, H3C15, HLA-B, HLA-C, ISOC1, KRT24, KRT27, LAMP1, MAGT1, MRPL13, MRPL18, MRPL22, MRPL3, MYDGF, NDUFA13, NDUFA5, NEDD8, NFU1, OSTF1, PARN, PGRMC1, POLE3, RBMXL2, RNF114, RPS27, RPS29, RTN3, SEC61A1, SF3B6, SFXN3, SLC25A10, SNRPE, SPATS2L, TMEM230, TOMM5, TRUB1, UBXN4, UQCR10, ZC3H11A
